Gene lists read by software from the paper's tables and supplementary files (Rummagene). Names were converted to human gene symbols, whatever the organism studied; row order is not kept.

Genes (7): IL17A CCL4 C5 TNF CCL3 C3 TNFSF10
Column: 12967_2023_Article_4255.pdf-4-Unnamed_0

Paper: PMC10320928
